Paper: PMC9552878
Gene lists read by software from the paper's tables and supplementary files (Rummagene). Names were converted to human gene symbols, whatever the organism studied; row order is not kept.

Column: fcvm-09-986570.nxml--Unnamed_0
Caption: of cardiovascular calcification. These RTKs and their role in cardiovascular calcification are summarized in **Table 2**  Summary of RTKs involvement in cardiovascular calcificationEGFRPDGFRFGFR-FGF2FGFR-FGF21FGFR-FGF23IGFRVEGFRAXLTRKDDRc-METTIE2ROR2
Genes (8): AXL DDR1 EGFR IGF1R KDR PDGFRB ROR2 TEK
